Paper: PMC3531827
Source: Rummagene, which extracts columns of genes from supplementary tables. Genes are given as human symbols even where the study used another organism, and not in the table's order.

Column: v1.xml-Table_1-Genes
Genes (5): SCN1A, SCN2A, CACNB4, KCNJ10, KCNJ11
